Paper: PMC10739986
Gene lists read by software from the paper's tables and supplementary files (Rummagene). Names were converted to human gene symbols, whatever the organism studied; row order is not kept.

Column: or-51-01-08676.nxml--Transcription_factor
Caption: for using the JASPER database. Subsequently, 11 candidate binding-motifs of transcription factors were identified (**Table I**)  JASPAR scores and binding motifs of transcription factor candidates for PVRL4JDP2JUNBATF3ATF7FOSJUNFOSL2 (JUN dimer)FOSB (JUN dimer)JUNDCREB3L4CREB1
Genes (9): JUNB CREB3L4 ATF3 JDP2 JUND JUN ATF7 CREB1 FOS
